Gene lists read by software from the paper's tables and supplementary files (Rummagene). Names were converted to human gene symbols, whatever the organism studied; row order is not kept.

Genes (12): AQP1 CCL5 COLEC10 CX3CR1 DEFB4A IKBKE IL18 LYG2 NEK7 PLCB2 STING1 TRPM2
Column: 40104_2024_Article_1131.nxml-Table_2-Gene

Genes (7): CD3D CD3E IL18R1 PLCG2 PTPRC SPP1 TLR7
Column: 40104_2024_Article_1131.nxml-Table_3-Gene

Genes (14): ATP6V0C C2CD3 DIO3 DSEL ENPP7 FJX1 FNIP1 HBE1 KHDRBS3 KLF5 OSCP1 TMEM38A TOPAZ1 ZFPM1
Column: 40104_2024_1131_MOESM1_ESM.docx-1-Gene

Paper: PMC11742807
